Paper: PMC11145628
Gene lists read by software from the paper's tables and supplementary files (Rummagene). Names were converted to human gene symbols, whatever the organism studied; row order is not kept.

Column: v319.xml-Table_1-Demographic_Characteristic; v319.xml-Table_2-Unnamed_0
Genes (7): ATXN1 ATXN3 ATXN7 CACNA1A KCNC3 TGM6 TWNK
